Paper: PMC9716578
Gene lists read by software from the paper's tables and supplementary files (Rummagene). Names were converted to human gene symbols, whatever the organism studied; row order is not kept.

Column: NIHMS1841174-supplement-1.pdf-0-Unnamed_0
Caption: and more information on the datasets used in the analysis can be found in **Tables S1**
Genes (10): ABI3, DNAJC12, DUSP26, KCNE3, KLF15, NPY1R, PDE1B, PPP1R1A, RBM11, STEAP2

Column: NIHMS1841174-supplement-1.pdf-6-Unnamed_0
Caption: and more information on the datasets used in the analysis can be found in **Tables S1**
Genes (13): ASS1, ATF5, DOCK6, FYN, H1-0, KCTD15, NCAM1, NPTX2, PAG1, PNMA2, PTX3, TRIB3, ZNF334

Column: NIHMS1841174-supplement-1.pdf-7-MAP1B
Caption: and more information on the datasets used in the analysis can be found in **Tables S1**
Genes (10): ALDH1L2, ASNS, CXCL10, DHX9, DZIP3, LRRC49, NTNG1, PROM1, SRRT, ZNF10

Column: NIHMS1841174-supplement-1.pdf-13-ESS32_Gene_list
Caption: and more information on the datasets used in the analysis can be found in **Tables S1**
Genes (7): ABI3, DNAJC12, KLF15, NPY1R, PDE1B, PPP1R1A, STEAP2

Column: NIHMS1841174-supplement-1.pdf-14-Unnamed_1
Caption: and more information on the datasets used in the analysis can be found in **Tables S1**
Genes (9): DUSP26, KCNAB3, KCNE3, MYOM2, NKX2-2, PRR5L, RBM11, VAV1, XG

Column: NIHMS1841174-supplement-1.pdf-15-RNF182
Caption: and more information on the datasets used in the analysis can be found in **Tables S1**
Genes (7): ADRB3, ARTN, CD79A, KCNA2, NPY5R, PRRT4, TNNI3

Column: NIHMS1841174-supplement-1.pdf-16-DCDC2
Caption: and more information on the datasets used in the analysis can be found in **Tables S1**
Genes (6): FEZF1, GNGT2, LIPI, LOXHD1, RAX, UGT3A2
